Source: Rummagene, which extracts columns of genes from supplementary tables. Genes are given as human symbols even where the study used another organism, and not in the table's order.

Genes (8): IL1R1, LAG3, TNFSF13B, FGF2, DPP10, EDAR, GRN, MILR1
Column: main.nxml-Table_2-Outcome

Genes (21): CEACAM8, ADM, ADAMTS13, BOC, CD84, CCL17, DECR1, CTRC, GLO1, FABP2, AMBP, ACE2, CD4, AGRP, CTSL, CD40LG, CCL3, CXCL1, HAO1, ANGPT1, DCN
Column: mmc2.docx-0-Abbreviation

Genes (29): IL27, IKBKG, MERTK, ITGB1BP2, PAPPA, PGF, HAVCR1, IL6, IL16, REN, SELPLG, LPL, LEP, MMP7, MARCO, IDUA, PRSS8, HMOX1, PARP1, IL36R, IL17D, IL1RN, PRELP, PRSS27, MMP12, IL4R, PDCD1LG2, IL18, PTX3
Column: mmc2.docx-1-Abbreviation

Genes (20): TNFRSF11A, TF, TGM2, TNFRSF10A, THBS2, SERPINA12, TNFRSF10B, THPO, KITLG, TNFRSF13B, STK4, SRC, VEGFD, VSIG2, XCL1, SLAMF7, SOD2, SPON2, SORT1, TEK
Column: mmc2.docx-2-Abbreviation

Genes (30): EGFR, DLK1, ICAM2, CXCL16, EPHB4, CTSD, ALCAM, IGFBP1, AXL, CSTB, CPA1, AZU1, ANPEP, CDH5, CCL24, CD93, CTSZ, GRN, CCL16, GP6, CASP3, CHI3L1, CHIT1, CD163, FABP4, CPB1, COL1A1, FAS, GDF15, CNTN1
Column: mmc3.docx-0-Abbreviation

Genes (24): IL6R, ITGB2, IL1R2, CCL2, MEPE, SPP1, MMP2, HSPG2, PECAM1, IL1R1, PCSK9, MMP3, IL17RA, PGLYRP1, PI3, MMP9, TNFRSF11B, MB, PON3, MPO, IGFBP7, LTBR, PRTN3, KLK6
Column: mmc3.docx-1-Abbreviation

Genes (17): TNFRSF10C, TRRAP, TFPI, PLAUR, TFF3, TNFRSF1B, TIMP4, SCGB3A2, SFTPD, SELE, TREML2, RETN, TNFRSF14, TNFRSF1A, TNFSF13B, RARRES2, SELP
Column: mmc3.docx-2-Abbreviation

Genes (26): DFFA, CLEC4A, BACH1, FAM3B, CD83, DCBLD2, RIGI, EIF4G1, CXADR, CKAP4, CDSN, BTN3A2, FCRL6, CLEC7A, DAPP1, CNTNAP2, DPP10, CLEC4C, AREG, FCRL3, CLEC4G, CLEC4D, CLEC6A, DCTN1, CCL11, EDAR
Column: mmc4.docx-0-Abbreviation

Genes (28): HEXIM1, ITGA6, NF2, IRF9, ITGA11, GLB1, FGF2, LILRB4, LY75, IRAK1, HSD11B1, KLRD1, HNMT, IL10, FXYD5, ITM2A, HCLS1, IFNLR1, MGMT, ICA1, KRT19, ITGB6, MILR1, MASP1, NCR1, IRAK4, LAMP3, LAG3
Column: mmc4.docx-1-Abbreviation

Genes (23): ZBTB16, TRIM5, STC1, TANK, PIK3AP1, SPRY2, PRDX3, TRIM21, SH2B3, PPP1R9B, SH2D1A, SIT1, NFATC3, PRKCQ, NTF4, PLXNA4, PTH1R, TPSAB1, TRAF2, PRDX1, SRPK2, PRDX5, PSIP1
Column: mmc4.docx-2-Abbreviation

Paper: PMC12178383
